Gene lists read by software from the paper's tables and supplementary files (Rummagene). Names were converted to human gene symbols, whatever the organism studied; row order is not kept.

Genes (342): TCF7L2 NIPBL DAB2IP RAI1 SON WAC PHF2 AHDC1 TRRAP VEZF1 BAZ2B KATNAL2 ASXL3 CAPN12 ITPR1 UBN2 MIB1 SEPTIN10 SMURF1 TANC2 PCDH11X FMR1 MAPK3 ZNF292 RUSC2 KCNJ6 ARX PPM1D PTMS CACNA2D3 SMC2 GIMAP8 AGAP2 KRAS MYT1L LEO1 VPS13B ARHGEF9 ZBTB20 NRAS KMT5B NOL6 MEIS2 WDFY4 LRRC4C NRXN3 S100G SYNGAP1 HRAS TEX10 PRR12 OR5M1 NEXMIF SOS1 NLGN2 PPP2R5D SPRY2 RALGAPB SMARCA2 KMT2E TAOK1 SNX5 MBD5 CACNA1E AFF2 SCN8A DNMT3A SIN3A DLX3 ETFB MYO1E PYHIN1 TNPO3 MFRP HIVEP2 CTCF GFAP TNRC6B PCM1 APH1A KCNQ3 CDC42BPB RIMS1 SRSF11 PRB4 ZNF559 TSC1 MAP2K1 NSD1 DMPK LZTR1 BCL11A BTRC IRF2BPL PTK7 DYRK1A RAF1 TEK CHD4 TRIO DPP3 NINL ELAVL3 AGO4 MAPKAP1 NBEA EBF3 SCAI HDLBP ZC3H11A RYR2 SPTAN1 PLAC8L1 NFE2L3 RORB MKX PRKD1 NCKAP1 EHMT1 H2AC6 MECP2 NUAK1 DHCR7 WDR87 POMGNT1 TSHZ3 SETD5 AKAP9 TSPAN4 CAPRIN1 PLK5 SHOC2 PLCD4 MED13L CORO1A PPP1R9B KMT2C SMC3 ENO3 ARID1B UBR1 NF1 PAPOLG DDX3X TMEM178A ERBIN NLGN3 RIT1 YTHDF3 KDM3B CSDE1 CHD2 MAGEL2 RELN PRKAR1B SHISA6 TMEM42 EP300 TRIP12 GAPVD1 ANK2 CNOT3 GNAI1 DNM1 P2RX5 NR4A2 PHF21A TCF4 HECTD4 KIAA0232 IQSEC2 SRPRA KCNMA1 ACHE PPP2R1A SKI CCSER1 AP2S1 PHF3 ADCY3 SHANK3 SMARCD1 UPF3B TBCK PCDH19 PHF12 SCN2A CBL MAP2K2 ANP32A MEF2C SYNCRIP PRKCA HNRNPU GIGYF2 SLC9A6 ATRX GIGYF1 CIC RALGPS1 CHD8 RERE NUP155 GRIA1 CSNK2A1 LDB1 DEAF1 ANKRD11 CHD3 PPP5C SATB1 AGO3 PHIP CCIN KCNB1 NLGN4X RABL6 MYO5A STXBP1 DIP2A KCNS3 GRIN2B METTL26 CTTNBP2 NAA15 CHAMP1 EIF3G CASK DVL3 ILF2 TLN1 STC1 BCKDK CHD7 AGO1 MLANA KDM6B CMPK2 TCF12 RAC1 FBXO11 DYNC1H1 CDKL5 GABRB2 RRP8 SPAST FOXG1 PAX5 DPYSL2 SETD2 CTNNB1 CREBBP ACTB ADNP PACS1 GABRB3 AUTS2 HIVEP3 POGZ NCOA1 NACC1 ODC1 FOXP1 C2orf42 DLG4 UIMC1 ANK3 DIP2C PTPN11 KAT2B NRXN2 CUL3 RAPGEF4 RANBP17 SRCAP FOXP2 KDM5B CERT1 CLASP1 TLK2 BRSK2 PPP1CB MAP1A SCN1A KIF1A ALDH5A1 TRAF7 ZFPM2 TRIM23 ZMYND8 UNC80 CACNA1C TBR1 KMT2A RFX3 PDK2 UBE3A TSLIG3C GRIA2 TBL1XR1 KANSL1 SHANK2 H1-4 RFX8 SLC6A1 TAF6 ASH1L KCNH1 TCF20 MED13 TM9SF4 PTEN TAB2 SMARCC2 DSCAM SETBP1 INTS6 STARD9 PACS2 SOX5 TSC2 VCF1 SPEN MTF2 ADSL FAM47A ZNF462 WDFY3 SOS2 NRXN1 ZBED11 CELF4 USP45 CAPN15 BRAF MBOAT7 CASZ1 CDK13 NR3C2 TMEM39B PSMD12 PTCHD1
Column: NIHMS1845176-supplement-Supplementary_Table_S1.xlsx-asd345_cbl_enrich_stringent-Gene
Caption: genes from exome and genome sequencing studies [105,109–114] and the SPARK gene list [115] (**Supplementary Table S1**)

Paper: PMC9683352
